Paper: PMC9617926
Gene lists read by software from the paper's tables and supplementary files (Rummagene). Names were converted to human gene symbols, whatever the organism studied; row order is not kept.

Column: 41467_2022_34249_MOESM10_ESM.xlsx-Suppl_Fig_2-Gene
Genes (125): VASP IRF1 HSBP1 PREX1 BRAF PEA15 AKT1S1 ERCC5 BAK1 CCND1 GYS1 LCK PARK7 EEF2K MAP2K1 PIK3C2A VTCN1 BCL2L11 AR COL6A1 RPS6KB1 STMN1 CHEK1 RBM15 INPP4B EIF4E HSPA5 BCL2 BCL2L1 BID ERRFI1 MMP2 TFRC MTOR NRG1 RAD51 XRCC1 DUSP4 EGFR EPPK1 G6PD CDK1 E2F1 CTNNB1 RAB11A YWHAB PTEN ERBB2 IGFBP2 GLS CCNE1 SCD EIF4EBP1 TSC1 JAK2 ANXA1 AKT1 PDCD4 KIT RAF1 KDR MS4A1 RICTOR SLFN11 SERPINE1 COG3 ABL1 EIF4G1 RPS6 SMAD1 ACACA MUC1 PCNA ARID1A NRAS MYC BAX ADAR CASP3 GATA3 SMAD4 CCNB1 CASP7 CDH1 PGR NAPSA MAPT XBP1 CDH3 ETS1 HIF1A IRS1 CD274 TP53BP1 MSH6 TP53 ITGA2 SRC YWHAZ RAB25 ACTB TUBA1A ERCC1 CDH2 NOTCH1 FASN CAV1 FOXM1 ARAF ANXA7 MAPK9 CHEK2 SMAD3 BIRC3 MAPK14 CDKN1A CDKN1B ATG3 RPTOR FN1 CLDN7 CDKN2A JAG1 PXN GAB2

Column: 41467_2022_34249_MOESM5_ESM.xlsx-Sheet1-Unnamed_1
Caption: assay. Tumor lysates were serially diluted and spotted on nitrocellulose-coated slides. A set of **2**  Supplementary Data 2
Genes (237): CD274 ARID1A CCNE1 FOXO3 PRKAR1A SERPINE1 MSI2 UBAC1 FOXM1 RAD51 SHC1 ERCC5 EPPK1 MSH6 NOTCH1 PEA15 MCL1 ANXA7 WIPI2 CDH3 CDKN1A ZAP70 PLK1 MAPT PECAM1 IRF1 HSBP1 PGR WEE1 COG3 G6PD TUFM SMAD1 H2BC3 JUN TWIST1 RAD50 ESR1 AKT1 IGF1R NOTCH3 PRKCD AR MKNK1 HK2 NF2 TIGAR CCND1 SOD1 STAT5A BABAM1 HES1 MIF SYK PARK7 PTPRC PAK4 ETS1 MAPK9 TYRO3 NDUFB4 HSPA5 TP53BP1 BECN1 GLS RAF1 CREB1 RICTOR ENY2 SLFN11 ELK1 MAP2K1 CDKN2A MTOR FN1 RPTOR ABL1 ITGA2 ERRFI1 WWTR1 ATR RHEB TNFRSF4 ACTB CDKN1B PXN ERBB2 IGFBP2 RBM15 BAP1 RAB25 YWHAB TFAM MUC1 CDC25C GYS1 ERCC4 YBX1 EIF4E EEF2K CDH1 AKT1S1 BCL2L1 CHEK2 STAT3 SRSF1 CD44 EGFR PPIF ATM BCL2 PAK1 PARP1 RB1 ULK1 BRD4 BAK1 XBP1 MYC IRS1 RPS6KA1 PDK1 MAPK3 GCLM PIK3R1 AXL SLC1A5 ITGB1 SMAD3 MS4A1 VASP SMAD4 TFRC VTCN1 CCNB1 HIF1A TP53 LRP6 PRKAA2 ANXA1 ERCC1 RBFOX3 CDK1 PRKCB MAPK14 GATA3 BAD NFKB1 YAP1 BAX EIF4EBP1 TUBA1A SOX2 CASP7 BCL2L11 PDCD4 PIK3C2A BRAF GAB2 ERBB3 H3-4 TTF1 CAV1 PTEN SCD PLCG2 RPA2 TSC1 RPS6 KAT2A FASN NRG1 NAPSA CDH2 GJA1 PTPN11 SLC16A4 ADAR DUSP4 KIT E2F1 NRAS TRIM25 TGM2 GZMB ARAF EIF4G1 STMN1 PREX1 BID MAPK8 COL6A1 MET H2AX PRKCA PCNA MDM2 CMC2 YWHAZ GLUD1 LCK CASP3 EEF2 CHEK1 PMS2 BIRC3 LDHA PKM ACACA XRCC1 SOD2 MYH11 SRC PTK2 POU5F1 INPP4B TSC2 RPS6KB1 CD4 KDR PAICS VDAC1 HSPA1A MYT1 JAG1 RAB11A SDHA ATG3 XPA MMP2 JAK2 CLDN7 CTNNB1 NDRG1 CCND3 ATG7 PRKAA1

Column: 41467_2022_34249_MOESM7_ESM.xlsx-Sheet1-Unnamed_2
Caption: slides. A set of 293 validated antibodies were individually applied to the slides (Set 1**4**)  Supplementary Data 4
Genes (6): INPP4B BCL2 PGR ESR1 AR GATA3
